Paper: PMC12450953
Gene lists read by software from the paper's tables and supplementary files (Rummagene). Names were converted to human gene symbols, whatever the organism studied; row order is not kept.

Column: fimmu-16-1587088.nxml-Table_1-Gene
Genes (6): GUSB HPRT1 FCRL4 TBP ABL1 FCRL5
